Paper: PMC6797272
Source: Rummagene, which extracts columns of genes from supplementary tables. Genes are given as human symbols even where the study used another organism, and not in the table's order.

Column: bmjopen-2019-030497.nxml--Items
Caption: The results of the item analysis indicated that no items needed to be deleted (**table 2**)  Internal consistency of the C-SCCS (n=355)C1C2C3C4C5C6C7C8C9C10C11C12C13C14C15C16C17C18C19C20C21C22C23C24C25C26C27
Genes (14): BBS9, C12orf57, C2, C3, C4A, C5, C6, C7, C9, NUCLEOLIN, PLAC8, POLR3H, SUPT20H, TBL1XR1
